Paper: PMC11808503 (part 2 of 3)
Gene lists read by software from the paper's tables and supplementary files (Rummagene). Names were converted to human gene symbols, whatever the organism studied; row order is not kept.

Column: mmc1.xlsx-Annotation_11-MyList
Genes (159): ACTG2 ADRB3 ALB ALDH2 ALDOB ALPK1 ALPP APCDD1 APOA1 ARRDC3 ASNS ATF3 ATXN1 BASP1 BEX2 BMERB1 BPIFB2 C3 CA3 CAMK2N1 CAMP CAPN5 CAV1 CBLB CCDC80 CCDC9 CD36 CD55 CD74 CDC42EP1 CDH26 CDO1 CEMIP CES1 CFH CIDEC CLGN CLIC4 CNKSR3 COL3A1 COL4A1 COLEC12 CYP1A1 DDC DHRS3 DISP3 DMBT1 DMGDH DUSP5 DUSP6 EDN1 ELFN2 EML6 ETV4 FABP4 FAM131B FGA FGB FGG FLVCR2 FOLR1 FRMD6 FUT1 GC GPCPD1 GSTA1 HEG1 HR HSD17B2 ICA1L IER3 INSYN1 ISG20 ITM2A KCTD15 KIFC3 KLF4 KLHDC7B KRT17 KYNU L1CAM LAMP3 LANCL3 LGALS8 LIN7A LIPE LMO4 LPL LRATD1 LRRC8D LRRN1 MAL2 MALL MAPK6 MBNL3 MMP10 MSMB MSN MT1E MT1G MUC3A MYH11 NCOA7 NEBL NFAM1 NFKBIZ NIPSNAP3A NIPSNAP3B NNAT NR3C1 NRF1 NTS PANX2 PCDH20 PCK1 PCSK5 PDE10A PDE2A PIGR PKD1 PKIB PLIN4 PNMA5 PPP1R15A PTPDC1 RASL10B RBP4 RELN RGS16 RHOBTB2 RND3 RTN4R SEMA6A SESN2 SH3GL2 SIAH1 SLC16A9 SLC1A4 SLC1A5 SLC38A5 SLC60A1 SPARC SSTR1 SVIL TCIM TF TMEM154 TMSB4X TNFSF15 TOX3 TP53INP2 TPPP UTS2 VEGFA VIM WARS1 WNT5A WNT5B XK

Column: mmc1.xlsx-Annotation_11-Gene_Symbol
Genes (160): ACTG2 ADRB3 ALB ALDH2 ALDOB ALPK1 ALPP APCDD1 APOA1 ARRDC3 ASNS ATF3 ATXN1 BASP1 BEX2 BMERB1 BPIFB2 C3 CA3 CAMK2N1 CAMP CAPN5 CAV1 CBLB CCDC80 CCDC9 CD36 CD55 CD74 CDC42EP1 CDH26 CDO1 CEMIP CES1 CFH CIDEC CLGN CLIC4 CNKSR3 COL3A1 COL4A1 COLEC12 CYP1A1 DDC DHRS3 DISP3 DMBT1 DMGDH DUSP5 DUSP6 EDN1 ELFN2 EML6 ETV4 FABP4 FAM131B FGA FGB FGG FLVCR2 FOLR1 FRMD6 FUT1 GC GPCPD1 GSTA1 HEG1 HR HSD17B2 ICA1L IER3 INSYN1 ISG20 ITM2A KCTD15 KIFC3 KLF4 KLHDC7B KRT17 KYNU L1CAM LAMP3 LANCL3 LGALS8 LIN7A LIPE LMO4 LPL LRATD1 LRRC8D LRRN1 MAL2 MALL MAPK6 MBNL3 MMP10 MSMB MSN MT1E MT1G MUC3A MYH11 NCOA7 NEBL NFAM1 NFKBIZ NIPSNAP3A NIPSNAP3B NNAT NR3C1 NRF1 NTS PANX2 PCDH20 PCK1 PCSK5 PDE10A PDE2A PIGR PKD1 PKIB PLIN4 PNMA5 PPP1R15A PTPDC1 RASL10B RBP4 RELN RGS16 RHOBTB2 RND3 RTN4R SEMA6A SESN2 SH3GL2 SIAH1 SLC16A9 SLC1A4 SLC1A5 SLC38A5 SLC60A1 SPARC SSTR1 STYXL2 SVIL TCIM TF TMEM154 TMSB4X TNFSF15 TOX3 TP53INP2 TPPP UTS2 VEGFA VIM WARS1 WNT5A WNT5B XK

Column: mmc1.xlsx-Annotation_12-MyList; mmc1.xlsx-Annotation_12-Gene_Symbol
Genes (204): ABCC4 ACAA1 ACAT2 ACSF2 ACSM1 ADGRF1 ADGRF5 AFAP1L2 AFF3 AHNAK AK5 AKAP12 AKAP6 ANGPT2 ANKRD1 ANKRD30BL ANTKMT ANXA2 ANXA9 APOD AQP3 ATOH1 ATOH8 ATP5F1D ATRNL1 BCAR3 BDH2 BEST2 BMP8B BRDT CAMK1 CAPN8 CCDC183 CCDC68 CCDC69 CCDC9B CDA CEBPD CERS1 CHCHD10 CHPT1 CHRNA2 CHRNA3 CNFN CNMD CNTLN COL4A6 COL9A3 CRISPLD2 CTXN1 CYP11A1 CYP2J2 CYP4F12 CYP4F22 DBI DLG2 DOCK8 DRAM1 DUSP2 EBPL ELOVL2 ELOVL5 EMP1 ENPP3 EPHX4 ESPN ETNK2 EXTL2 FAM81A FBP1 FBXO2 FGD4 FKBP1B FKBP5 FOXD4 FUOM GAL GALM GCHFR GDAP1 GFI1 GHR GLRX GMPR GPER1 GPR153 GPR161 GPR37 GSTM3 H1-2 HAGHL HERC5 HPGD HSH2D HSPA2 HSPB1 IGF1R IL6R INPP4B KCNMA1 KLK2 KREMEN2 KRT14 KRT15 LAMA1 LDHD LIFR LMO7 LOX LPAR3 LPCAT4 LRRC26 MACF1 MAOA MAP2 MAPK10 MEGF6 MESP1 MOGAT2 MYBPC1 MYO1B MYO1E NAA38 NAV2 NBL1 NDUFAF8 NEURL1 NICOL1 NPR3 NPY2R NR5A2 ORM1 OTULINL PAK1 PALM3 PEG10 PER1 PGC PGLYRP2 PGP PHGR1 PIK3AP1 PLA2G7 PLEKHF1 PLEKHS1 PLLP PLOD2 PLPP1 PRAME PRKACB PRKCA PROCR PRR15L RAB26 RANBP3L ROMO1 ROS1 RPRML RUNX1 SALL2 SBSPON SCIN SCNN1B SCNN1G SCPEP1 SDK1 SEMG1 SEPTIN6 SERPINA5 SGK1 SLC26A2 SLC35F2 SLC38A4 SLC6A19 SLC6A6 SLCO2A1 SLIT1 SNX22 SORD ST6GALNAC5 SULT1C3 SYT17 TBC1D1 TEAD2 TENM1 TENM2 TENT5C TMC1 TMCC3 TMEM100 TMEM120A TMEM160 TMEM238 TMT1A TSPAN8 TUBA3D TWIST1 UCP2 VILL ZFHX3 ZNF385B ZNF532 ZNF69 ZNF771

Column: mmc1.xlsx-Annotation_13-MyList; mmc1.xlsx-Annotation_13-Gene_Symbol
Genes (18): BIRC3 CHCHD10 CYP11A1 EMP1 FKBP5 GPRC5A HPSE2 HSPA2 IL32 LRRC26 NFKB2 OPTN PCSK9 PLA2G3 RELB SGK1 SLC6A19 TMEM238

Column: mmc1.xlsx-Annotation_14-MyList; mmc1.xlsx-Annotation_14-Gene_Symbol
Genes (7): ADRA2A ALK APCDD1 CFAP69 PLCXD3 PPFIA2 SLC22A3

Column: mmc1.xlsx-Annotation_15-MyList
Genes (852): A1BG ABCE1 ABHD10 ABHD13 ABRACL ABRAXAS1 ACOT1 ACTR6 ADH5 ADI1 ADK ADPRM ADSL AGA AIG1 AKR1C1 AKR1C2 AKR1C3 ALG14 ALG5 ALKBH2 AMD1 AMN1 ANAPC10 ANAPC16 ANKRA2 ANKRD22 ANKRD46 ANKRD49 ANXA1 AP4S1 APIP ARL1 ARL14EP ARL3 ARL5B ARL6 ARMC1 ARMC10 ARPC3 ARRDC3 ARV1 ASNS ASNSD1 ATF1 ATG12 ATG4C ATL2 ATP5F1C ATP5MF ATP5PB ATP5PD ATP5PO ATP6V1G1 ATRAID AZI2 AZIN1 B3GALNT1 B9D1 BAG2 BBIP1 BBS10 BCAP29 BCAS2 BET1 BIRC2 BKGD BLOC1S6 BLZF1 BNIP1 BOD1 BOLA3 BRIX1 BTF3L4 BUD31 C11orf58 C12orf57 C12orf60 C14orf119 C17orf75 C18orf32 C1D C1GALT1C1 C1QBP C1orf52 C1orf53 C3orf38 C4orf33 C5orf15 C6orf52 C8orf76 C9orf72 CALM2 CAPZA2 CASP6 CBX3 CCDC126 CCDC138 CCDC167 CCDC59 CCDC90B CCL20 CCNB1IP1 CCNC CCNE2 CCNH CCT2 CD55 CD58 CDC42 CDC7 CDK1 CDKL3 CDKN3 CEBPZOS CENPK CENPL CENPQ CENPV CEP20 CEP44 CEP57L1 CETN3 CFAP300 CFAP36 CFAP418 CFL2 CGRRF1 CHAC2 CHCHD2 CHMP5 CIAO2A CIBAR1 CKLF CKS1B CLDND1 CLHC1 CMC1 CMC2 CMSS1 CMTR2 CNEP1R1 CNIH1 CNIH4 COA1 COA5 COA6 COMMD1 COMMD10 COMMD2 COMMD3 COMMD7 COMMD8 COPS2 COPS3 COPS4 COQ10B COQ5 COX11 COX6A1 COX7A2 COX7A2L COX7B COXFA4 CPNE8 CRADD CRBN CREM CRIPT CRY1 CRYZ CRYZL1 CTDSPL2 CTNNAL1 CXCL2 CXCL3 CYB5R4 CYC1 CYCS CYP39A1 CYRIB DBF4 DCAF13 DCK DCTN3 DCTPP1 DDX47 DEPDC1 DEPDC1B DHX40 DIMT1 DMAC1 DMAC2L DNAAF2 DNAH14 DNAJB14 DNAJB9 DNAJC24 DPH3 DPH5 DPH6 DPM1 DPY30 DRAM2 DSCC1 DTD2 DTWD1 DUSP11 DUSP6 E2F5 EAPP EEF1A1 EEF1AKMT1 EEF1B2 EEF1E1 EIF1AX EIF2B3 EIF3K EIF3M EIF4E EIF5A2 ELMOD2 ELP2 ELP5 EMG1 EPGN ERCC8 EREG ERH ERLEC1 ESCO2 ETFA ETFRF1 EXOC6 EXOSC8 FAM162A FAM204A FAM216A FAM221A FAM229B FAS FASTKD2 FASTKD3 FBXL4 FBXO16 FBXO3 FBXO4 FDXACB1 FERRY3 FKBP7 FPGT FRG1 FUNDC2 G2E3 GABARAPL2 GABPB1 GCA GDPD1 GEMIN2 GGH GIN1 GK GLMN GLRX3 GMFB GMNN GNG10 GNPDA2 GNPNAT1 GOLGA7 GOLT1B GON7 GORAB GPM6B GPN1 GPN3 GPR180 GRAMD1C GRPEL2 GSKIP GSTM3 GSTO1 GSTO2 GTF2B GTF2H2 GTF2H5 GTF3A GTPBP10 GTPBP8 GYG1 H2AC25 H2AC6 HAUS1 HAX1 HBP1 HCFC2 HDDC2 HEMK2 HIGD1A HIKESHI HILPDA HINT1 HMMR HNRNPC HOXD13 HPF1 HPRT1 HSBP1 HSD17B7 HSD17B8 HSPA13 IAH1 ICAM3 IDI1 IFNGR1 IFT20 IFT43 IFT46 IFT52 IL18 IL1A IMMP2L IMPA1 ING3 INTU IRAK1BP1 IRAK4 ISCA1 ISCA2 ITGAE ITGB1BP1 ITGB3BP JKAMP KANSL2 KATNBL1 KBTBD3 KGD4 KIAA0825 KIAA1586 KLHL7 KRABD4 KRCC1 KRTCAP3 LAMTOR4 LAMTOR5 LEPR LIAS LIG4 LIN7C LIN9 LIPT1 LRR1 LRRC40 LSM1 LSM10 LSM2 LYPLA1 LYPLAL1 LYRM1 LYRM4 LYRM7 LYSET MACIR MAD2L1 MAGT1 MARCHF7 MAT2B MCRIP2 MCTS1 MDH1 MDP1 MED18 MED28 MED31 MED7 MEST METTL2A METTL4 METTL6 MFN1 MFSD8 MIER1 MINDY3 MIS12 MISO1 MIX23 MLF1 MOB4 MOSPD1 MPC1 MRPL11 MRPL13 MRPL14 MRPL15 MRPL3 MRPL30 MRPL32 MRPL36 MRPL39 MRPL42 MRPL43 MRPL45 MRPL48 MRPL49 MRPL50 MRPL54 MRPL58 MRPS10 MRPS15 MRPS22 MRPS23 MRPS33 MRPS35 MRPS6 MRPS7 MSANTD4 MSMO1 MTERF1 MTERF3 MTFR1 MTHFD2L MTMR6 MYL12B MYL6 MYNN MZT1 NAA20 NAE1 NAMPT NAT1 NCK1 NDFIP2 NDUFA13 NDUFA2 NDUFA5 NDUFA9 NDUFAF2 NDUFAF4 NDUFAF5 NDUFAF6 NDUFB5 NDUFB7 NDUFS4 NEIL3 NEK3 NEK7 NFU1 NHP2 NIFK NIP7 NIPSNAP2 NIPSNAP3A NIT2 NMD3 NME1 NNMT NOP10 NPM1 NPM3 NSL1 NSMCE2 NTAQ1 NTPCR NUDCD1 NUDT12 NUDT2 NUF2 NUP37 NUP54 NXT1 NXT2 OBI1 OCIAD1 OLA1 ORC4 ORC5 ORMDL1 OSER1 OSGEPL1 OST4 OSTC OXSM PACRGL PAIP2 PAK1IP1 PAM16 PAQR3 PARPBP PBK PCNP PDCD10 PDE4D PDK1 PDRG1 PECR PEX2 PEX3 PFDN4 PFDN5 PFN2 PGBD4 PGK1 PHF5A PHOSPHO2 PIGA PIGL PLGRKT PMPCB PMS1 PNLIPRP3 PNO1 PNPT1 POC1B POC5 POLB POLE2 POLE3 POLK POLR1H POLR2F POLR2G POLR2K POLR3F POLR3G POMP POT1 PPA1 PPA2 PPIA PPIH PPIL1 PPIL3 PPIL6 PRDM13 PRDX3 PRDX4 PRELID3B PRIM1 PRIMPOL PRKAG1 PRMT3 PRORP PSAT1 PSMA1 PSMA3 PSMA6 PSMB1 PSMB3 PSMC6 PSMD10 PSMD13 PSMD14 PSMG1 PSPH PSTK PTBP2 PTP4A1 PTS PUS7L PYROXD1 RAB23 RABEPK RABGGTB RAD51AP1 RAN RARS2 RBIS RBM11 RBM18 RBM3 RBX1 RCHY1 RCN2 RFC4 RFESD RFK RGS2 RGS20 RINT1 RLIG1 RMI1 RNASEH2B RNF14 ROMO1 RPA2 RPAIN RPAP2 RPL18A RPL24 RPL26L1 RPL27 RPL27A RPL29 RPL31 RPL35 RPL39 RPL41 RPL5 RPL9 RPP40 RPRD1A RPS10 RPS14 RPS16 RPS18 RPS21 RPS26 RPS3 RPS3A RPS5 RPS6 RPS7 RPS9 RPSA RSL24D1 RWDD1 RWDD2A RWDD4 SAMTOR SAR1B SC5D SCML1 SCOC SDHAF3 SDHAF4 SDHD SDR16C5 SDR42E1 SEC11C SEC22A SELENOH SELENOK SELENOT SENP8 SERPINI1 SETD9 SFR1 SHLD1 SINHCAF SIRAL1 SKIC8 SKP1 SLC16A7 SLC25A16 SLC25A17 SLC27A5 SLC35A1 SLC35A5 SLIRP SMIM11 SMIM12 SMIM14 SMIM20 SMIM26 SMIM30 SMIM8 SNAPC1 SNRPB SNRPB2 SNRPD2 SNRPG SNX10 SNX3 SNX6 SPC25 SPCS3 SPESP1 SREK1IP1 SRFBP1 SRP9 SRPRB SSR3 ST6GALNAC3 STARD3NL STEAP1 STK17B STOML2 STRAP SUB1 SUCLG1 SUPT4H1 TADA1 TAF1A TAF7 TAF9 TANK TATDN1 TATDN3 TBC1D23 TBC1D32 TBPL1 TDG TEFM TEX30 TEX9 TFAM TFB1M TFB2M TFPI2 TGDS THAP1 THAP2 THAP5 THAP9 THYN1 TIGD4 TIMM10 TIMM8A TIMM8B TIMM9 TIMMDC1 TIPIN TIPRL TLCD5 TM2D1 TMA7 TMED2 TMED7 TMEM106B TMEM126A TMEM126B TMEM144 TMEM14A TMEM14B TMEM14C TMEM156 TMEM182 TMEM183A TMEM218 TMEM223 TMEM256 TMEM263 TMEM267 TMEM38B TMEM39A TMEM42 TMEM50B TMEM68 TMEM70 TOMM22 TOMM5 TOMM6 TRAPPC13 TRDMT1 TRIAP1 TRIM13 TRIM59 TRIQK TRMT10C TRMT13 TRMT5 TRPC1 TRUB1 TSC22D1 TSEN15 TSLIG2 TSLP TSNAX TSPAN13 TSPAN31 TSPAN6 TTC33 TTC5 TTC8 TTC9C TUBD1 TUBE1 TXNDC9 TXNL1 TYW5 UBA2 UBA3 UBE2B UBE2E1 UBE2N UBE2T UBE2W UBLCP1 UFD1 UNC50 UPP1 UQCC2 UQCC6 UQCRC2 UQCRH UQCRQ USP15 USP45 UXT VBP1 VCPKMT VMP1 VPS26A XKR9 XRCC4 YAE1 YAF2 YEATS4 YIPF6 YPEL5 YWHAE ZBED8 ZBED8L ZBTB6 ZCCHC10 ZCCHC9 ZFAND1 ZFAND2A ZFAND6 ZFP37 ZMPSTE24 ZMYM1 ZNF100 ZNF138 ZNF140 ZNF181 ZNF22 ZNF239 ZNF26 ZNF277 ZNF302 ZNF32 ZNF35 ZNF383 ZNF410 ZNF420 ZNF433 ZNF441 ZNF461 ZNF529 ZNF555 ZNF567 ZNF571 ZNF593 ZNF614 ZNF627 ZNF649 ZNF670 ZNF680 ZNF684 ZNF695 ZNF700 ZNF77 ZNF823 ZNF845 ZNF891 ZNHIT1 ZNHIT3 ZRANB2 ZSCAN26 ZSCAN31 ZUP1

Column: mmc1.xlsx-Annotation_15-Gene_Symbol
Genes (854): A1BG ABCE1 ABHD10 ABHD13 ABRACL ABRAXAS1 ACOT1 ACTR6 ADH5 ADI1 ADK ADPRM ADSL AGA AIG1 AKR1C1 AKR1C2 AKR1C3 ALG14 ALG5 ALKBH2 AMD1 AMN1 ANAPC10 ANAPC16 ANKRA2 ANKRD22 ANKRD46 ANKRD49 ANXA1 AP4S1 APIP ARL1 ARL14EP ARL3 ARL5B ARL6 ARMC1 ARMC10 ARPC3 ARRDC3 ARV1 ASNS ASNSD1 ATF1 ATG12 ATG4C ATL2 ATP5F1C ATP5MF ATP5PB ATP5PD ATP5PO ATP6V1G1 ATRAID AZI2 AZIN1 B3GALNT1 B9D1 BAG2 BBIP1 BBS10 BCAP29 BCAS2 BET1 BIRC2 BKGD BLOC1S6 BLZF1 BNIP1 BOD1 BOLA3 BRIX1 BTF3L4 BUD31 C11orf58 C12orf57 C12orf60 C14orf119 C17orf75 C18orf32 C1D C1GALT1C1 C1QBP C1orf52 C1orf53 C3orf38 C4orf33 C5orf15 C6orf52 C8orf76 C9orf72 CALM2 CAPZA2 CASP6 CBX3 CCDC126 CCDC138 CCDC167 CCDC59 CCDC90B CCL20 CCNB1IP1 CCNC CCNE2 CCNH CCT2 CD55 CD58 CDC42 CDC7 CDK1 CDKL3 CDKN3 CEBPZOS CENPK CENPL CENPQ CENPS CENPV CEP20 CEP44 CEP57L1 CETN3 CFAP300 CFAP36 CFAP418 CFL2 CGRRF1 CHAC2 CHCHD2 CHMP5 CIAO2A CIBAR1 CKLF CKS1B CLDND1 CLHC1 CMC1 CMC2 CMSS1 CMTR2 CNEP1R1 CNIH1 CNIH4 COA1 COA5 COA6 COMMD1 COMMD10 COMMD2 COMMD3 COMMD7 COMMD8 COPS2 COPS3 COPS4 COQ10B COQ5 COX11 COX6A1 COX7A2 COX7A2L COX7B COXFA4 CPNE8 CRADD CRBN CREM CRIPT CRY1 CRYZ CRYZL1 CTDSPL2 CTNNAL1 CXCL2 CXCL3 CYB5R4 CYC1 CYCS CYP39A1 CYRIB DBF4 DCAF13 DCK DCTN3 DCTPP1 DDX47 DEPDC1 DEPDC1B DHX40 DIMT1 DMAC1 DMAC2L DNAAF2 DNAH14 DNAJB14 DNAJB9 DNAJC24 DPH3 DPH5 DPH6 DPM1 DPY30 DRAM2 DSCC1 DTD2 DTWD1 DUSP11 DUSP6 E2F5 EAPP EEF1A1 EEF1AKMT1 EEF1B2 EEF1E1 EIF1AX EIF2B3 EIF3K EIF3M EIF4E EIF5A2 ELMOD2 ELP2 ELP5 EMG1 EPGN ERCC8 EREG ERH ERLEC1 ESCO2 ETFA ETFRF1 EXOC6 EXOSC8 FAM162A FAM204A FAM216A FAM221A FAM229B FAS FASTKD2 FASTKD3 FBXL4 FBXO16 FBXO3 FBXO4 FDXACB1 FERRY3 FKBP7 FPGT FRG1 FUNDC2 G2E3 GABARAPL2 GABPB1 GCA GDPD1 GEMIN2 GGH GIN1 GK GLMN GLRX3 GMFB GMNN GNG10 GNPDA2 GNPNAT1 GOLGA7 GOLT1B GON7 GORAB GPM6B GPN1 GPN3 GPR180 GRAMD1C GRPEL2 GSKIP GSTM3 GSTO1 GSTO2 GTF2B GTF2H2 GTF2H5 GTF3A GTPBP10 GTPBP8 GYG1 H2AC25 H2AC6 HAUS1 HAX1 HBP1 HCFC2 HDDC2 HEMK2 HIGD1A HIKESHI HILPDA HINT1 HMMR HNRNPC HOXD13 HPF1 HPRT1 HSBP1 HSD17B7 HSD17B8 HSPA13 IAH1 ICAM3 IDI1 IFNGR1 IFT20 IFT43 IFT46 IFT52 IL18 IL1A IMMP2L IMPA1 ING3 INTU IRAK1BP1 IRAK4 ISCA1 ISCA2 ITGAE ITGB1BP1 ITGB3BP JKAMP KANSL2 KATNBL1 KBTBD3 KGD4 KIAA0825 KIAA1586 KLHL7 KRABD4 KRCC1 KRTCAP3 LAMTOR4 LAMTOR5 LEPR LIAS LIG4 LIN7C LIN9 LIPT1 LRR1 LRRC40 LSM1 LSM10 LSM2 LYPLA1 LYPLAL1 LYRM1 LYRM4 LYRM7 LYSET MACIR MAD2L1 MAGT1 MARCHF7 MAT2B MCRIP2 MCTS1 MDH1 MDP1 MED18 MED28 MED31 MED7 MEST METTL2A METTL4 METTL6 MFN1 MFSD8 MIER1 MINDY3 MIS12 MISO1 MIX23 MLF1 MOB4 MOSPD1 MPC1 MRPL11 MRPL13 MRPL14 MRPL15 MRPL3 MRPL30 MRPL32 MRPL36 MRPL39 MRPL42 MRPL43 MRPL45 MRPL48 MRPL49 MRPL50 MRPL54 MRPL58 MRPS10 MRPS15 MRPS22 MRPS23 MRPS33 MRPS35 MRPS6 MRPS7 MSANTD4 MSMO1 MTERF1 MTERF3 MTFR1 MTHFD2L MTMR6 MYL12B MYL6 MYNN MZT1 NAA20 NAE1 NAMPT NAT1 NCK1 NDFIP2 NDUFA13 NDUFA2 NDUFA5 NDUFA9 NDUFAF2 NDUFAF4 NDUFAF5 NDUFAF6 NDUFB5 NDUFB7 NDUFS4 NEIL3 NEK3 NEK7 NFU1 NHP2 NIFK NIP7 NIPSNAP2 NIPSNAP3A NIT2 NMD3 NME1 NNMT NOP10 NPM1 NPM3 NSL1 NSMCE2 NTAQ1 NTPCR NUDCD1 NUDT12 NUDT2 NUF2 NUP37 NUP54 NXT1 NXT2 OBI1 OCIAD1 OLA1 ORC4 ORC5 ORMDL1 OSER1 OSGEPL1 OST4 OSTC OXSM PACRGL PAIP2 PAK1IP1 PAM16 PAQR3 PARPBP PBK PCNP PDCD10 PDE4D PDK1 PDRG1 PECR PEX2 PEX3 PFDN4 PFDN5 PFN2 PGBD4 PGK1 PHF5A PHOSPHO2 PIGA PIGL PLGRKT PMPCB PMS1 PNLIPRP3 PNO1 PNPT1 POC1B POC5 POLB POLE2 POLE3 POLK POLR1H POLR2F POLR2G POLR2K POLR3F POLR3G POMP POT1 PPA1 PPA2 PPIA PPIH PPIL1 PPIL3 PPIL6 PRDM13 PRDX3 PRDX4 PRELID3B PRIM1 PRIMPOL PRKAG1 PRMT3 PRORP PSAT1 PSMA1 PSMA3 PSMA6 PSMB1 PSMB3 PSMC6 PSMD10 PSMD13 PSMD14 PSMG1 PSPH PSTK PTBP2 PTP4A1 PTS PUS7L PYROXD1 RAB23 RABEPK RABGGTB RAD51AP1 RAN RARS2 RBIS RBM11 RBM18 RBM3 RBX1 RCHY1 RCN2 RFC4 RFESD RFK RGS2 RGS20 RINT1 RLIG1 RMI1 RNASEH2B RNF14 ROMO1 RPA2 RPAIN RPAP2 RPL18A RPL24 RPL26L1 RPL27 RPL27A RPL29 RPL31 RPL35 RPL37 RPL39 RPL41 RPL5 RPL9 RPP40 RPRD1A RPS10 RPS14 RPS16 RPS18 RPS21 RPS26 RPS3 RPS3A RPS5 RPS6 RPS7 RPS9 RPSA RSL24D1 RWDD1 RWDD2A RWDD4 SAMTOR SAR1B SC5D SCML1 SCOC SDHAF3 SDHAF4 SDHD SDR16C5 SDR42E1 SEC11C SEC22A SELENOH SELENOK SELENOT SENP8 SERPINI1 SETD9 SFR1 SHLD1 SINHCAF SIRAL1 SKIC8 SKP1 SLC16A7 SLC25A16 SLC25A17 SLC27A5 SLC35A1 SLC35A5 SLIRP SMIM11 SMIM12 SMIM14 SMIM20 SMIM26 SMIM30 SMIM8 SNAPC1 SNRPB SNRPB2 SNRPD2 SNRPG SNX10 SNX3 SNX6 SPC25 SPCS3 SPESP1 SREK1IP1 SRFBP1 SRP9 SRPRB SSR3 ST6GALNAC3 STARD3NL STEAP1 STK17B STOML2 STRAP SUB1 SUCLG1 SUPT4H1 TADA1 TAF1A TAF7 TAF9 TANK TATDN1 TATDN3 TBC1D23 TBC1D32 TBPL1 TDG TEFM TEX30 TEX9 TFAM TFB1M TFB2M TFPI2 TGDS THAP1 THAP2 THAP5 THAP9 THYN1 TIGD4 TIMM10 TIMM8A TIMM8B TIMM9 TIMMDC1 TIPIN TIPRL TLCD5 TM2D1 TMA7 TMED2 TMED7 TMEM106B TMEM126A TMEM126B TMEM144 TMEM14A TMEM14B TMEM14C TMEM156 TMEM182 TMEM183A TMEM218 TMEM223 TMEM256 TMEM263 TMEM267 TMEM38B TMEM39A TMEM42 TMEM50B TMEM68 TMEM70 TOMM22 TOMM5 TOMM6 TRAPPC13 TRDMT1 TRIAP1 TRIM13 TRIM59 TRIQK TRMT10C TRMT13 TRMT5 TRPC1 TRUB1 TSC22D1 TSEN15 TSLIG2 TSLP TSNAX TSPAN13 TSPAN31 TSPAN6 TTC33 TTC5 TTC8 TTC9C TUBD1 TUBE1 TXNDC9 TXNL1 TYW5 UBA2 UBA3 UBE2B UBE2E1 UBE2N UBE2T UBE2W UBLCP1 UFD1 UNC50 UPP1 UQCC2 UQCC6 UQCRC2 UQCRH UQCRQ USP15 USP45 UXT VBP1 VCPKMT VMP1 VPS26A XKR9 XRCC4 YAE1 YAF2 YEATS4 YIPF6 YPEL5 YWHAE ZBED8 ZBED8L ZBTB6 ZCCHC10 ZCCHC9 ZFAND1 ZFAND2A ZFAND6 ZFP37 ZMPSTE24 ZMYM1 ZNF100 ZNF138 ZNF140 ZNF181 ZNF22 ZNF239 ZNF26 ZNF277 ZNF302 ZNF32 ZNF35 ZNF383 ZNF410 ZNF420 ZNF433 ZNF441 ZNF461 ZNF529 ZNF555 ZNF567 ZNF571 ZNF593 ZNF614 ZNF627 ZNF649 ZNF670 ZNF680 ZNF684 ZNF695 ZNF700 ZNF77 ZNF823 ZNF845 ZNF891 ZNHIT1 ZNHIT3 ZRANB2 ZSCAN26 ZSCAN31 ZUP1

Column: mmc1.xlsx-Annotation_16-MyList; mmc1.xlsx-Annotation_16-Gene_Symbol
Genes (327): ABCA1 ABCA12 ABL2 ACTN4 ADAMTS7 ADCY9 ADGRF4 ADRB2 AFAP1 AGAP1 AGRN AHDC1 AHNAK AHNAK2 AKAP13 ALDH3B2 AMOTL1 ANKRD33B ANPEP AP5B1 APOL1 ARAP1 ARHGAP23 ARHGAP35 ARHGEF12 ARID1A ARL4C ARSI ASXL2 ATG2A ATP2B4 ATP8B2 B3GNT8 BAG3 BAHCC1 BCR BEST2 BGN BMF BMP7 C2CD3 C6orf132 CAMSAP3 CASZ1 CCL5 CDC42BPB CEL CELSR1 CELSR2 CEP170B CEP250 CGN CHD3 CHD4 CHST3 CIC CLEC16A CMIP CNOT12 COBL COL17A1 COL18A1 COL5A1 CRACDL CRAT CSF1R CTDP1 CTNND1 CXCL14 CYFIP2 CYP4F3 DAB2IP DDR1 DHRS2 DHX58 DLX3 DSP DUSP7 DYNC1H1 EEIG1 EFNB1 EHBP1L1 EIF4G1 EPB41L1 EPPK1 ERC1 ESPN EVC EVPL FADS2 FAM43A FAM53B FASN FAT1 FAT2 FBN2 FBXL16 FBXL18 FBXO32 FGFR3 FLNA FLNB FLNC FN1 FNIP2 FOSL2 FOXK1 FOXN1 FOXO3 FRMD8 FYCO1 FZD5 GDPD5 GFOD1 GLIS2 GNAO1 GPC1 GPNMB GRHL3 HCFC1 HDAC5 HEG1 HELZ2 HERC1 HNRNPUL2 HR HSPA1A HSPA1B HSPB1 HSPG2 HTT HUWE1 ICOSLG IFFO2 IFI27 IFI44L IGF2R IGFBP3 IGSF3 IGSF9B IQCE IRF9 ITGB4 ITPR3 IVL JAG2 JUP KIAA1671 KIF13B KIF26A KLF13 KLHDC8B KLHL21 KREMEN1 KRT1 L1CAM LAMA3 LAMB3 LDLR LRP1 LRRC8A LTBP2 LYNX1 MAFB MALL MAML2 MAP2K3 MAST4 MED13L METRNL MFHAS1 MICALL1 MIDEAS MKI67 MMP14 MN1 MRC2 MTCL2 MX2 MYCBP2 MYH10 MYH9 MYO10 MYO18A MYO1E MYOF MYORG NAV1 NCOR2 NDST1 NECTIN1 NEURL1B NHERF1 NKPD1 NLRC5 NOTCH1 NOTCH3 NSD1 NUAK2 OAS3 P2RY2 PARP14 PCDHGB7 PCDHGC3 PCSK5 PDZD2 PHLDA3 PHLPP1 PIEZO1 PIK3C2B PKP3 PLCD1 PLEC PLEKHA7 PLEKHM1 PLIN4 PLXNA1 PLXNA2 PLXNB2 PLXND1 PML PODXL POLR1A POLR2A POLR2J3 PPARD PPL PPP1R13L PRAG1 PRDM11 PRMT2IP PRODH PROM2 PSCA PTCH1 PTPN14 PTPRU RAB11FIP4 RALGDS RGP1 RIN3 RIPK4 RRAD RXRA SACK1A SACK1H SAMD9 SAMD9L SAMHD1 SBF1 SCRIB SDK1 SEC16A SGPP2 SH3PXD2A SLC7A8 SLCO3A1 SORCS2 SOX9 SP6 SPEN SPTAN1 SPTBN1 SPTBN2 SRRM3 SSC5D STAT5A STON2 SUN2 SVIL SYNE1 SYNE2 SYNM SYNPO SYT7 TACC2 TACSTD2 TBC1D16 TBC1D2 TCF20 TCF7L1 TENM4 TFCP2L1 TIAM1 TIMP2 TINCR TJP2 TLE3 TLN1 TNRC6C TNS1 TNS3 TOM1L2 TP53I11 TP53INP2 TP73 TRAM2 TRANK1 TRIM29 TRIM56 TRIO TRRAP TTC28 TTC7A TTYH3 UAP1L1 UBA7 UHRF1 UNC13D UNC5B UPF1 VANGL2 VPS13D VSIR WDR81 WNK1 WNK2 WNT7B WWC3 ZBED6 ZC3H4 ZFYVE26 ZMIZ1 ZNF385A ZNF608 ZNF750 ZNFX1

Column: mmc1.xlsx-Annotation_17-MyList; mmc1.xlsx-Annotation_17-Gene_Symbol
Genes (206): ABCC3 ADAM19 AKAP12 ALB ALDH1A3 ALDOB AMBP AMOTL2 ANKRD11 APOA1 APOB APOE APOH ARID3A ARID3B ASB1 ATP2B1 AXL BACH2 BCL2 BSN C7orf57 CBARP CBX6 CCN2 CD74 CDH11 CDH13 CDH4 CDO1 CELSR3 CEP170B CES1 CFH CH25H CHGB CHST2 COL1A2 COL3A1 COL4A1 COL8A1 CPS1 CRY1 CTNND1 CUX2 CYP24A1 CYP26B1 CYP2E1 DDX39B DMBT1 DMGDH DUSP4 DUSP6 DUSP8 EGLN2 ELFN2 EPPK1 EREG ERN1 ETS1 ETV1 ETV4 ETV5 FAAP100 FAM167A FBXO41 FGA FGB FGG FIBCD1 FITM2 FLI1 FLNA FLNB FLNC FN1 FOLR1 FOS FOSB FOSL1 FOXA2 FYN FZD7 GC GPR153 GPSM1 GREM1 GSTM5 HBEGF HELZ2 HLA-DOA HLA-DPA1 HLA-DPB1 HMGA2 HOXB9 HPD HSPA5 IER3 IGSF9B IKZF3 IL11 IL2RA INHBA IRS2 ITGA3 ITGB4 ITGB5 KIF21B KRT80 LAMC2 LAMC3 LAT2 LHX5 LPIN2 LRRC59 LUC7L2 LURAP1L LZTS3 MACF1 MAFG MAP1B MAP1S MAP2 MEGF8 MGLL MICAL2 MPZ MYH9 MYO1G NCOR2 NCR3LG1 NEDD9 NFATC1 NLRP1 NPR1 NPTX1 NR4A1 NRP1 NT5E NTS NTSR1 OSBP2 PALM2AKAP2 PCED1B PCK1 PDE2A PEAR1 PHLDA1 PLCB4 PLEC PLEKHA6 PLEKHN1 PMEPA1 PNMA5 POLR1A PPP1R15A PRSS1 PRSS3 PTGER4 PXN RAB3B RBP4 RFLNB RGP1 S1PR1 S1PR3 SDC3 SEMA7A SERPINA1 SERPINC1 SERPINE1 SH2D5 SH3RF3 SHANK2 SHC1 SLC38A3 SLC38A5 SMOX SOCS3 SOX9 SPOCK1 SPRED3 SPRY4 SYNE3 SYT1 SYT4 SYT7 TBKBP1 TF THBS1 THSD4 TNC TNFRSF4 TNFRSF6B TNRC18 TNXB TTR UBASH3B UPP1 USP36 UTS2 VGF VIM WIPF1 XDH ZNF853

Column: mmc1.xlsx-Annotation_18-MyList; mmc1.xlsx-Annotation_18-Gene_Symbol
Genes (376): A2ML1 ABCA5 ACOT4 ACP5 ACSL5 ADAMTS8 ADGRF1 ADIRF ADSS1 AKR1C3 ALDH3A1 ALOX15B ALPG ANKRD22 ANTKMT ANXA8 ANXA9 AOPEP AQP3 ARSI ATG16L2 ATOH8 ATP1B3 ATP23 ATP5F1C ATP5F1D ATP5ME ATP5MF ATP5MK ATP5PO ATP6V1B1 B2M BARX2 BBOX1 BDKRB1 BDKRB2 BGN BIK BIRC3 BMP8B C1D C1QBP C3 CA12 CA2 CA9 CALML3 CALML5 CASP1 CASTOR1 CBR3 CCDC28B CCNE2 CD14 CD47 CD58 CD70 CD9 CDH16 CDHR1 CDK1 CDKN1C CEL CENPA CFAP70 CFB CHCHD10 CKB CKMT1A CKS2 CLCA2 CLCA4 CLIC3 COMMD3 COMMD6 COMTD1 COPS9 COX5B COX6C COX7A2 COX7B COX7C COXFA4 COXFA4L2 CRABP2 CREG1 CRYAB CRYZ CSTA CTSF CXCL14 CYB5A CYP1A1 CYP4F12 CYP4F3 CYRIA DAPK2 DBI DBP DHFR DLK2 DOC2A DQX1 DSG1 DUT DYNLL1 EBPL ECHDC3 EDN2 EGLN3 ELF3 ELL3 ENDOG ESPN ETV7 FABP5 FAM229B FAM89B FBXO32 FEZF2 FGFBP1 FGFR3 FOXN1 FOXO6 FSTL4 FXYD3 GABRE GADD45GIP1 GBP2 GCHFR GDPD3 GEMIN6 GGH GGT6 GIMAP2 GJB2 GJB6 GLRX GMPR GNAO1 GPER1 GPNMB GPR15LG GSTA4 GSTO1 H1-5 H2AC12 H2AC8 H3C2 H3C7 H4C3 HACD4 HADH HCFC1R1 HES4 HES5 HINT2 HMGN5 HNRNPU HOXD9 HSBP1L1 HSD11B2 HSD17B11 HSPB1 ID2 ID3 IFI27L1 IFI30 IFNGR1 IGFBP3 IGFBP5 IGFL1 IGFL2 IGIP IL17RE IL1RN IL22RA2 IL32 IMPA2 INPP1 ITGAE ITGB3BP ITM2B KBTBD3 KLK10 KLK11 KLK8 KLK9 KRT1 KRT10 KRT15 KRT16 KRT19 KRT4 LDLRAD1 LFNG LGALS7B LMO1 LONRF2 LOXL2 LPAR6 LXN LY6D LYPD3 LYSMD2 MAF MAFB MAP3K5 MATN2 MCEE MCUB MESP1 METRN MGST2 MGST3 MLLT3 MRPL21 MRPL33 MRPL54 MSRB2 MT1F MT1X MUC1 MUC20 MXD3 NAA38 NBL1 NCCRP1 NDUFA3 NDUFAF5 NDUFAF8 NDUFB6 NENF NFKBIA NICOL1 NIPSNAP3A NKPD1 NME3 NMU NOXA1 NPNT NSMCE4A NTF4 NUDT8 NUP37 PALMD PARPBP PDZK1IP1 PET100 PFDN5 PGLYRP4 PI3 PIF1 PIH1D2 PIK3IP1 PLA2G4E PLA2G4F PLAAT4 PLCD4 PLEKHG6 POLR2J3 PPFIA4 PRODH PRR15L PSCA PSMA6 PSMB10 PSMB9 PSME1 PTTG1 PXMP2 PYCARD RAB26 RAET1E RASL11A RBBP8NL RBIS RBMXL2 RHCG RHOV RILP ROMO1 RPL17 RPL22L1 RPL27 RPL27A RPL34 RPL35A RPL39 RPL9 RPS10 RPS13 RPS14 RPS15A RPS18 RPS21 RPS27A RPS29 RPS3A RPS7 RRAD S100A4 S100A7 S100A8 S100A9 SAA1 SAA2 SAP30 SBSN SCEL SCNN1B SECTM1 SELENBP1 SERPINA3 SERPINB13 SERPINB3 SGK1 SKOR2 SLC2A12 SLC44A3 SLC46A3 SLC47A2 SLC9A9 SLIRP SLPI SMAD6 SMPDL3A SNCG SNRPD2 SNRPG SPINK5 SPRR1A SPRR1B SSBP2 SUCLG1 SUGCT SYNE2 SYT17 SYT8 TACSTD2 TAPBPL TCEAL1 TEX30 TFCP2L1 TJP3 TMBIM4 TMEM14A TMEM160 TMEM238 TMEM37 TMPRSS13 TMT1A TNFSF10 TNNT3 TP73 TPRG1 TPT1 TRIM22 TRIM6 TSPAN1 TSPAN10 TSPAN7 TSTD1 TWIST1 UBA7 UBE2T UQCC5 UQCRQ VAV3 VPS29 WNT10A WNT4 YPEL3 ZFHX3 ZNF32 ZNF771

Column: mmc1.xlsx-Annotation_19-MyList
Genes (784): A1CF ABCA2 ABCC3 ABCC5 ABHD14B ABRAXAS1 ACAD10 ACBD4 ACOXL ACTN2 ACVR2B ADAM11 ADAM19 ADAM22 ADAMTS1 ADAMTS13 ADAMTSL1 ADARB1 ADCY2 ADCY7 ADGRB1 ADH1B ADSS1 AGA AGBL1 AGO4 AHDC1 AHNAK2 AIDA AKAP6 ALCAM ALDH5A1 ALPL ALX4 AMER3 ANGPTL2 ANKDD1A ANKRD13B ANKRD50 ANO7 ANTXR1 ANTXR2 ANXA3 AOC1 AOX1 AP3B2 APBB1 APELA APOL4 AR ARG2 ARHGAP20 ARHGAP6 ARHGEF17 ARHGEF25 ARHGEF4 ARHGEF40 ASIC1 ASPH ASPHD1 ASPNAT ASZ1 ATCAY ATF2 ATG16L2 ATOH8 ATP1A3 ATP2B2 ATP8A1 ATP9A ATXN7L1 B3GALNT2 B3GALT2 B3GALT5 BAMBI BBS1 BCKDHB BCL11A BEND5 BEX1 BGN BHLHE41 BID BLNK BMERB1 BMF BROX BTG2 BTN3A1 BTN3A2 C12orf76 C14orf132 C14orf93 C16orf89 C1QTNF1 C1R C1RL C2CD4C C8orf34 CA11 CABLES1 CACNA1B CACNA1C CACNA1G CACNA1H CALCOCO1 CALHM2 CAMK2B CAMK2G CAMK2N1 CAMKV CAPN5 CAPRIN2 CARMIL3 CBR4 CC2D2A CCDC183 CCNG2 CCNO CCT6B CD101 CD4 CD44 CD8B CDC42EP5 CDH2 CDH26 CDH3 CDH4 CDK18 CDKN2A CEMIP CEND1 CEP126 CEP68 CERK CERS1 CFD CGREF1 CHGB CHL1 CHST9 CIRBP CLEC3A CLIP3 CLIP4 CLMN CLSTN3 CMBL CMIP CNRIP1 CNTFR CNTN4 COL11A2 COL18A1 COL5A2 COL6A1 COL6A2 COL9A1 COLEC12 COTL1 COXFA4L3 CPAMD8 CPEB1 CPLANE1 CPLX2 CRABP1 CRACD CRIP2 CRISPLD1 CRTC1 CSRNP3 CTNND2 CTSF CTTNBP2NL CXXC4 CYBRD1 CYP2W1 CYP4X1 CYTH3 DACH1 DAPK1 DBT DDC DDHD2 DDN DGAT2 DHFR2 DISP3 DLX3 DMKN DNAH1 DNAH11 DNAH5 DNAJC18 DNPH1 DOCK10 DOCK2 DPP7 DPY19L2 DPYD DPYSL3 DPYSL4 DPYSL5 DSCAM DSEL DTX3 DYNC2H1 DYRK1B EBF4 EDA EEF1A2 EEF1AKMT3 EEF2 EEIG2 EFNB2 EFNB3 EIF3L EIF4A2 ELAVL4 ELFN1 ELFN2 EMID1 ENDOV ENO2 ENPP5 EPB41L4A EPHA10 EPHA8 EPHB6 EPHX2 ERBB2 ERBB3 ERP27 EVC EVL EVX1 F2R FABP5 FAM110B FAM117B FAM135A FAM135B FAM163B FAM171A1 FAM219B FAM234B FAM43B FAXDC2 FBLN2 FBXL2 FBXO2 FBXO46 FCGRT FERMT1 FEV FGGY FHDC1 FHL1 FHOD3 FLRT1 FMNL1 FOLH1 FOXN3 FRAS1 FREM1 FRMD5 FRMPD2 FSD1 FXYD6 FZD3 FZD7 GABRA5 GARNL3 GBGT1 GCLC GDAP1 GDAP1L1 GFI1 GGT7 GIGYF1 GIMAP2 GLIPR1 GLMN GLRA3 GLYATL1 GNG2 GNG4 GOLGA8A GOLGA8B GPC6 GPER1 GPR149 GPR173 GPR85 GRAMD1C GRB10 GRIA2 GRM4 GRM8 GSN GSTA4 GTF2IRD2 HBQ1 HEBP1 HEG1 HERC1 HEXD HGF HNF4G HOPX HOXA13 HOXC9 HPN HS3ST3B1 ID1 ID4 IFI27L2 IGBP1 IGFBP3 IGFBP5 IGSF9 IGSF9B IL6ST IMMP2L ING4 INHBB INSM2 IRF8 IRS2 ISLR2 ITGB4 ITM2A JAKMIP1 JUN KALRN KCNAB2 KCNH1 KCNJ12 KCNJ3 KCNK13 KCNK15 KCNMB2 KCNT1 KCTD15 KCTD16 KIAA0319 KIF5A KIFC2 KIRREL1 KLF7 KLF9 KLHDC8A LASP1 LDHD LDLRAD4 LGI2 LHX6 LMO4 LMTK1 LPCAT4 LRATD1 LRFN1 LRFN4 LRRC4 LRRC61 LRRN1 LRRN3 LRRTM4 LRTM2 LSAMP LTA4H LTBP1 LTBP3 LTBP4 LUM LYPD6B LYRM9 MAB21L4 MACIR MAFB MAN1A1 MAP7D2 MAPT MATK MATN2 MBLAC2 MBNL2 MBOAT1 MCAM MEGF6 MEP1A MEST MET MEX3A MEX3B MGAT3 MID1 MIOS MMP24 MPP1 MSRB3 MTURN MXD4 MXI1 MYC MYH10 MYL5 MYLK MYO15B MYT1 MYZAP N4BP2L1 N4BP3 NAALAD2 NAALADL2 NAP1L2 NAP1L3 NAPEPLD NAT14 NAV1 NCALD NCAM1 NCAM2 NCKAP5L NCOA2 NEB NECTIN4 NEFL NEFM NEIL1 NEK1 NETO1 NEURL1 NFASC NFIL3 NINL NIPAL3 NIPSNAP3B NKPD1 NKX2-1 NKX6-1 NLGN1 NLN NMT2 NOP53 NPNT NPW NPY2R NRXN1 NRXN2 NSG1 NT5C NTM NTN4 NTS OBSCN ODAM OGDHL OGT OLFM2 OPRK1 OSBP2 OTOGL OTOP3 OXTR PALD1 PALM2AKAP2 PAM PARP8 PAX1 PCDH19 PCDHB10 PCDHB11 PCDHB12 PCDHB14 PCDHB15 PCDHB4 PCED1A PCGF5 PCMTD2 PCNX4 PCOLCE2 PCSK6 PDE1B PDIA2 PEAK1 PEG10 PELI2 PGM2L1 PGM5 PHC1 PHLDB1 PI15 PIK3C2B PIK3IP1 PIK3R2 PLA2G2A PLD1 PLEKHF1 PLEKHH1 PLEKHN1 PLIN4 PLK2 PLPPR4 PLTP PNCK PNMA3 PNMA8A POLR2J3 POLR2M POU6F1 PPARG PPFIA2 PPP1R12B PPP1R3C PPP1R9A PPP2R2B PRAC1 PRKAR1B PRKD1 PRKG2 PROS1 PRR16 PRR7 PSD PSD4 PTCH1 PTGER2 PTGFR PTP4A3 PTPN21 PTPRB PTPRS PTPRU PYGO1 QTRT1 RAB25 RAB40B RAB6B RAC2 RAI2 RALGDS RAMP2 RAPGEFL1 RARG RASAL2 RASGRF1 RASL10B RASSF10 RAVER2 RBP1 RCAN2 RCAN3 RCBTB2 RCCD1 RCOR3 RDH16 REEP2 REEP6 REG4 RFX3 RGL3 RGS11 RHBDL3 RIMBP2 RIMS4 ROR2 RORB ROS1 RPL10A RPL12 RPL3 RPS6KA6 RTL5 RTN1 RTN4RL1 RWDD2A SALL2 SAMD11 SAMD4A SATB1 SCAI SCGB1D2 SCGN SCIN SDC2 SDCCAG8 SELENBP1 SEMA3E SEMA3F SEMA6A SEMA6B SERPINI1 SESN1 SESN3 SEZ6 SGCB SGK2 SGSM1 SHC2 SHFL SHH SHISA2 SI SLC10A5 SLC12A6 SLC17A4 SLC18B1 SLC1A2 SLC25A27 SLC30A10 SLC30A4 SLC35E2B SLC4A10 SLC4A4 SLC60A1 SLC68A1 SLC6A17 SLC6A19 SLC6A4 SLC7A14 SLC8A2 SLC9A3 SLC9B2 SLCO5A1 SLIT1 SLITRK6 SMAD1 SMAD3 SMAD7 SMARCD3 SMIM10L2A SMKR1 SMTNL2 SNCA SNED1 SNRK SNX10 SNX22 SNX32 SNX33 SOBP SORL1 SOX13 SOX6 SPAG16 SPAG6 SPEG SPIN3 SPTBN4 SPTLC3 SRCIN1 ST6GAL2 ST6GALNAC5 ST7 STAT6 STBD1 STK32A STON2 STUM STX1A STXBP5L STXBP6 SULF2 SULT4A1 SUSD4 SV2B SVOP SYNGAP1 SYNGR1 SYT12 SYT17 SYT4 SYT5 SYTL1 SYTL2 SYTL5 TBX3 TCEA2 TGFA TGM4 THBS3 THG1L THNSL1 TINCR TLCD5 TLE2 TLL2 TMC4 TMCO6 TMEM121 TMEM131L TMEM132A TMEM18 TMEM200A TMEM229B TMEM238L TMEM240 TMEM59L TMEM80 TMOD2 TNNT1 TNRC6C TOP1MT TOX TP53INP1 TPM2 TRERF1 TRIB1 TRIM49 TRIM49C TRPA1 TRPC1 TRPM3 TRPM5 TSNARE1 TSPAN12 TSPAN2 TSPAN5 TSPAN7 TSPOAP1 TSPYL4 TTPAL TTYH2 TUBA1A TUBB4A TUT4 TXNRD3 UBE2QL1 UBTFL1 USP11 UST VAMP2 VAV3 VPS37D VSTM2L VTN WDR19 WNK4 WNT10B WNT11 WNT2 WNT4 WNT5A WNT8B YPEL1 YPEL3 ZBTB47 ZDHHC14 ZDHHC22 ZFHX4 ZFP90 ZFTA ZFTRAF1 ZKSCAN2 ZKSCAN7 ZKSCAN8 ZMIZ1 ZNF10 ZNF133 ZNF234 ZNF239 ZNF251 ZNF302 ZNF345 ZNF385B ZNF395 ZNF445 ZNF503 ZNF512 ZNF529 ZNF536 ZNF581 ZNF605 ZNF629 ZNF667 ZNF671 ZNF780B ZNF84 ZNF853 ZSCAN18 ZSCAN2 ZYG11A
